Paper: PMC8364960
Source: Rummagene, which extracts columns of genes from supplementary tables. Genes are given as human symbols even where the study used another organism, and not in the table's order.

Column: Table_2.DOCX-0-PCG_s_5
Caption: GWAA for the dairy population identified 83 unique SNPs (25 loci) associated with BCoV+BRD+ (**Supplementary Table 2**)  Significant loci associated with bovine coronavirus and bovine respiratory disease infections in a dairy, a feedlot, and a combined dairy and feedlot population  Click here for additional data file
Genes (30): PHACTR2, MSI2, SGMS1, ERC2, ARHGAP26, CWC22, GRID2, KCNIP4, GSKIP, PIK3C2G, FGFR2, DISC1, PPFIA4, AKAP9, EPHB2, NOS1AP, BPIFB6, ADAMTSL1, BCL9, ZSWIM5, ADAM12, RBFOX1, GPC6, CA10, ARHGAP10, VAPA, OR10J1, CD109, CHCHD3, INSR

Column: Table_1.DOCX-0-PCG_s_5
Caption: 10−5 with BCoV+ in the additive, dominant, and recessive models for the dairy population (**Supplementary Table 1**)  Significant loci associated with bovine coronavirus infection in a dairy, a feedlot, and a combined dairy and feedlot population  Click here for additional data file
Genes (17): WWOX, XKR4, RALYL, ADAM12, CACNA2D3, MSI2, MCC, OR10J1, MAF, SMIM2, BANK1, SLMAP, PRKCA, GSKIP, MAP2, FAM135B, TTN
